Paper: PMC6976654
Gene lists read by software from the paper's tables and supplementary files (Rummagene). Names were converted to human gene symbols, whatever the organism studied; row order is not kept.

Column: 41467_2020_14308_MOESM3_ESM.xlsx-Figure_5-cyto
Genes (15): CCL4, IL5, IL13, CCL13, CXCL8, IL2, IL4, CCL26, CCL22, CCL17, CXCL10, IL17A, CCL11, IL10, CCL2

Column: 41467_2020_14308_MOESM3_ESM.xlsx-Figure_5-cyto_label
Genes (16): CCL22, IL2, IL10, CXCL10, CCL11, CCL4, IL4, CCL26, CXCL8, IL5, IL17A, TNF, IL13, CCL2, CCL13, CCL17
